Gene lists read by software from the paper's tables and supplementary files (Rummagene). Names were converted to human gene symbols, whatever the organism studied; row order is not kept.

Genes (166): BCL9L, UBALD1, SLC43A3, TULP3, SYNPO, DEDD2, MIF, ETV5, SSH1, LOXL4, PER2, ZNF526, PTMS, GPT2, TRAPPC3, TECPR2, PLEKHA4, TMBIM1, SMC5, ZC3H7A, GPRC5C, TREX1, IDH2, HSPB6, ATG16L2, MINDY1, PKN3, TLCD1, NCOR2, EMC8, MYH14, STAT6, PLCD1, OAF, HGS, DNAJB2, PCOLCE, IL6R, SH3BGRL3, IQSEC1, BTBD19, KCTD11, CHST14, COMT, DDAH1, GNRH2, XKR8, FAM180A, TBX4, SLC35G2, LIMD1, HSPG2, RFX2, COL6A3, FTL, KLHDC8B, PSMB4, PER1, SNORC, UNK, BACC1, CUTA, CTDSP1, FAM131A, ATP5MC2, LGALS1, CAPN15, PROSER3, S100A1, SEMA3B, GATAD2A, DDR1, ECRG4, ZNF648, SH3TC1, CINP, EXTL1, RARG, VASN, ATN1, RRAS, S100A2, AK1, HYAL3, PLXNB1, DLG4, MAP7D1, CX3CL1, BAZ2A, SCARB1, POU6F1, MBD6, DDIT3, PPP1R12C, SMIM5, CAVIN3, HOXA10, VDAC1, PUF60, MAP2K7, ZNHIT1, GNG3, ZMYND8, EHBP1L1, FIBP, THBS3, GAK, TBCB, BCL7C, CNOT12, CIC, POLR2I, DHRS12, TMEM175, CCDC85B, UQCC5, NINJ1, IKZF4, CCN4, SOD3, SERPINH1, SH3PXD2B, B3GNT7, ACADVL, MYADM, POLD2, PRUNE1, FGFBP2, MTX1, STING1, EPHA2, RPS6KA1, TXNRD2, NIBAN2, CYRIA, GAPDH, TBC1D10B, FAAP20, ADAMTSL4, DAAM2, ARHGEF2, AVPI1, NLRP1, CNP, COX4I1, ISG20, GYS1, NUPR1, ZFP36L1, GPR108, FMOD, PLOD3, ARL16, NYAP1, EFHD2, COL16A1, TNS2, MSANTD3, IL11RA, LMCD1, PKDCC, ZBTB48, NR4A3, PRELP, DGLUCY, GALNT15
Column: 41467_2018_5573_MOESM32_ESM.xlsx-Sheet1-Unnamed_1
Caption: We utilized ChromHMM44 to generate 12 chromatin states for all cell types (Supplementary Data **30**)  Supplementary Data 30

Genes (852): DRD2, HBA2, NPY4R, DUOX2, PHACTR3, FLT4, C2CD4A, PROKR2, EN1, TMEM176A, ARID3C, NEUROD2, PIK3AP1, SNX31, FBXL8, ERN2, TTC9B, FFAR4, HAPLN4, PCDHGB3, CCDC185, HOXD12, RASGEF1A, HES2, TFAP2A, PRODH, SLC7A14, RTL4, CIMAP1B, ALOX15, NKX2-8, SLC18A3, HRH3, GJD2, SYT2, SCNN1G, GLDC, SOST, RSPO1, USP44, HLA-G, TTLL10, ACP5, GALNT9, GSC2, FAM3B, PCDHGB1, MARVELD3, RTBDN, TRIM36, EPN3, PFN3, KIRREL2, CDH22, DOCK2, ALDH1A2, SCRT1, MAD2L2, SLC32A1, GIPR, TTC34, KCNK4, KCNJ6, SLC24A3, GLT1D1, ATP8A2, KLHL1, CRCT1, ONECUT2, SEZ6, DLX3, IL1RAPL2, ALX4, PCDHB6, MAEL, KCNA5, MAP7, CTNND2, HCN4, TTC9, PHACTR1, HOXB13, TNFSF9, DUOXA2, SCT, DUSP8, ADRA1A, CAMK2B, VSTM2L, CXCL1, CNNM1, PADI2, CABP7, HEYL, PRKCG, BCAN, BHLHA9, PPP1R2B, ZMAT4, NFASC, SATB2, ONECUT1, ZDHHC22, TTC39A, HOXB3, SYNGR3, TNNI3, ANKRD29, GPR158, ADCY5, NOXO1, SPAG6, CNPY1, PDE4A, PAQR5, MMP9, HTR6, HOXD11, SERTM1, GPR4, B3GNT4, NR2E1, MLNR, EBF3, ST8SIA6, HTR4, SLC18A2, DPP4, S1PR5, MSX1, PCDHB1, GCKR, CDH4, ATP2C2, NPAS1, SRD5A2, TCF15, UTS2R, SPIB, AJAP1, KRT72, ACTA1, GPR26, ZIC1, WIPF3, CNGA3, ONECUT3, CPEB1, RIMS4, ULBP2, PLD5, FADS6, GABRA5, TMEM38B, FOXB1, PVALB, OVOL1, NXPH1, MT3, POU3F4, ANPEP, NR5A2, LGI1, AGAP2, FEV, AMN, ILDR2, UCP1, CHP2, SYN3, SLC30A2, PDX1, SLIT1, ACTL6B, PCP4L1, SYT10, HS3ST2, OTOP3, HAP1, FBXO41, TUBA4A, UTF1, THBS4, INA, PIK3R5, ESPN, IZUMO1, CAMK2N2, NPHS2, SLC4A11, CA4, KCNK9, REN, TRPC5, OR4D1, ANKRD55, CR1, GIPC3, ZFR2, PCDHA13, PCDHGA11, CLDN9, MCF2L2, WNT7A, SYCP2L, DUOX1, TTBK1, KCNN2, VSX2, ANK1, SYT7, GALNT17, RYR3, HBQ1, LRTM2, EGFL6, CACNG8, GCGR, NKD2, ZPBP2, RAB39A, TCF21, CDH13, KCNK17, SHH, ARHGAP36, CRMP1, GCM2, NKX6-1, KIF5A, KCNG2, KLRG2, TINCR, ACE, KCNK10, TCF24, HRH2, GRIN3B, PCDHGA9, KLK4, KCNK12, NOVA2, C11orf87, OTP, EPHA8, NANOG, OPRK1, DUOXA1, LAMP5, TBX20, ANKRD34B, MCHR2, APBB1IP, FOXE3, CLVS2, CDX2, PAX5, PDE1C, CA7, VAX2, DTX1, TACSTD2, SLC6A3, GATA6, ATCAY, VSIG2, ECHDC2, CABP1, CBLN4, SLC5A5, HOXC11, PCDH8, MYOCD, PRAC1, EXOC3L2, SHISA8, MAL, KCNK13, GPR12, CPNE7, FAM135B, KCNF1, MNX1, HAPLN2, NKX2-6, SHE, ADAMTS8, HOOK1, TRADD, KCNJ9, CCBE1, BRINP2, CFAP77, ADD2, LTF, ESAM, SNAI3, TMEM45B, HOXC12, SHD, ATOH1, GATA5, NTRK3, KREMEN2, ALOX5, TDRD10, COL6A5, SYCN, ICAM4, FRG2C, PHOX2B, CACNA1E, DEGS2, ARHGAP45, TSLP, HAS1, NCAN, RASIP1, PCDHAC1, SRRM4, SLFN12L, ANKRD34C, PPM1N, ENTREP2, CLDN3, TMPRSS2, UNC13A, EPOR, MCIDAS, SLC22A31, CDH3, C1QL2, TMCC3, RASEF, DSCAM, GPR139, CHRNA3, LYPD6B, SLCO4A1, NECAB1, TCHH, ADGRB1, BTN1A1, PRKCB, SLC7A10, GFY, EPHA10, PRDM13, C12orf42, CRYBA2, CD177, RAB9B, HSD11B2, PLXNC1, CD1D, HBA1, FGF4, GRIN1, GDF7, ZNF560, TDRD5, NAV2, SMIM24, PLEKHD1, SYT6, DMRT3, LRCOL1, OLIG1, KCNH4, RASGRF1, EPO, HOXB4, TNFRSF13C, IGFBPL1, BAGE5, ST8SIA2, HES3, L1TD1, NEUROG3, DLX5, ABCC8, TLX3, PCDHGA12, CASR, ATP6V1C2, MSC, VWA5B1, CHAT, GJB3, EPOP, VIPR2, KIAA1217, HBM, SLC43A2, SLC6A7, C7orf57, BMP8A, OPRD1, NEURL1, ARHGEF4, NEUROG1, SSTR4, ALKAL1, PPP2R2C, GABRB3, DCDC2C, SLC34A2, LSR, RRAD, TMEM151B, NTM, LPIN1, LHX2, EVX2, ACP7, HOXB5, N4BP3, SLC5A8, EPCAM, CFAP65, DMRTA2, BTNL2, CLIC6, TFAP2D, BLACAT1, GRIK1, RBM44, RGL3, WNT3, TMEM235, ECEL1, CPLX1, UNC5A, HS3ST6, GATA2, CHST8, HOXD3, TTYH1, KANK4, ACOT12, PSKH2, DGKK, KSR2, GBX1, GRHL2, SLC6A5, BARHL1, OLIG2, BICDL2, ARX, MYCL, FOXE1, PRLHR, SP9, CRIPTO, BAGE, LRRC71, MEIS3, KANK3, SHISA9, PDLIM1, PCDHA10, OTOP2, MYH2, LBX1, CACNA1B, PYDC1, KCNA3, ITGB2, TFAP2C, PHOX2A, BAIAP3, NEUROD6, MOGAT3, ST8SIA3, SOX14, CRABP1, PKD2L1, FGF3, TNFRSF9, PTPRD, DLX4, DOCK3, PAX1, GRIA1, CALY, TFAP2B, ESRRG, P2RX2, APC2, CDX4, GSG1L, OLIG3, SKOR1, SYN2, DAB1, SORCS1, TMC5, CCK, SV2B, GATM, TRIM31, CYP4F22, FBLL1, HMX1, LEP, IKZF1, GJA4, PRSS16, TLCD3B, ALDH1A3, TOX2, HTR2C, NEFH, CTAGE1, CDK5R2, CLDN6, ATP2A3, IL17C, MYOD1, DRAXIN, TNFRSF11A, EIF4E1B, MCTP1, GSX1, PRAC2, KCNH3, PLEK2, WNT10B, ADGRA1, TSPAN33, FGF19, DRGX, LY6H, SHISA6, CYP2E1, KCNC1, MAST3, NKX2-5, GPR101, CCDC183, KCNA7, MAST1, MT1M, FEZF2, CNFN, MUC12, PCDHB2, CERS3, PCDHGA8, TRNP1, CATSPERZ, SGPP2, FRMPD4, BSPRY, SPHKAP, SHISA7, IKZF3, NALF2, PTPRT, PCDHGA1, NR2F2, BDNF, CELF3, ARHGDIG, OR10H3, PIP5K1B, DGKG, SLC12A5, FOXL2, SELENOV, C1orf94, ASCL1, SLC27A2, LGI3, NPM2, UNC5D, ALK, SIM1, ROBO3, PSD2, NAT16, ABLIM2, ST14, ADCY8, VSX1, HOATZ, UNCX, TLX2, SKOR2, TRH, KCNN1, TUNAR, ATP2B2, MT1A, GLP1R, ASB18, PTH2, SYK, SLC6A1, GUCY2D, SSTR2, SALL1, CARMIL2, CNR1, NEUROD1, SLC6A2, HOXB1, KCNH2, OR2W1, SLC6A17, FTCDNL1, GJA3, PLPP2, CBLN1, NOS1, KDF1, KCNC3, PAX3, HS3ST4, DBNDD2, SEMA6D, PRRG4, PNOC, L1CAM, MT1H, LINGO3, NELL1, CUX2, TNFRSF1B, CACNA1A, CALCR, BHMT, CALCA, GRIK3, RASSF10, EDN3, HES5, PCDHB4, PCDHGA7, KMO, LIN28B, VENTX, HELT, GLS2, HES6, TSPEAR, PITX2, MTCL3, UPK3A, ADRA1D, HPCA, KRT222, PODXL2, PIK3CD, PAQR9, SLITRK1, BTG4, GDF15, HTR1A, DISP3, SKAP1, TMEM132D, RHCG, PCDHB15, VGF, TMEM132C, HOXC13, CLEC14A, MFSD6L, CLEC2L, TM6SF1, ADCYAP1, CWH43, HOXB6, PCDHGA5, SLC9A3, ABO, ADAMTS18, GAL, BAGE4, LIN28A, TLX1, GABRG3, SPNS2, GABRD, TMEM121B, MICB, NHLH2, GRM7, KLC3, ZYG11A, OTOP1, DRD5, HCK, POU4F3, OLFM2, RAX, KRTAP3-3, TMEM229B, FIGLA, PROKR1, LRRC55, CAMKV, TRIM17, TMEM74B, CCDC63, BAGE3, NCCRP1, IRX6, DBX1, FIBCD1, FSTL4, JPH3, CDCP1, PPARG, FMNL1, NKX2-3, LHFPL4, ANKRD63, CDHR5, ARL5C, WNT10A, ACOXL, P2RX5, ESX1, LMO1, C1orf87, KLK10, HID1, GJB6, SLC17A6, JAKMIP1, FEZF1, HOXA2, EOMES, BDKRB1, VSTM2A, SLC10A4, ADAMTS16, FRMD4A, SYNPR, RDH13, GHSR, MYRIP, WNT3A, COL1A1, SFTPC, FBP1, PCDHGB2, CST6, CLEC4G, VWA5B2, HOXB9, DPP6, PCDHGB5, HOXD13, DRD4, MT1G, FBXO39, ZACN, MMP25, FOXL2NB, PCDHGA10, SLC60A1, TESC, NPTX1, FREM3, MYF5, PAX7, TAL1, TMEM54, AFAP1L1, KLK13, RBFOX1, TFAP2E, PRR18, SLC6A11, HNF1B, CA10, LHX5, CD70, CLDN7, TMEM196, ADCY4, BSX, SCNN1B, CCKBR, RIMS1, CYP1A1, KCNQ3, ZIC4, OTX2, PCSK1, FBXL16, ASCL4, CHRM1, RIC3, ZSCAN10, GFI1B, RGS11, SYCP1, POU4F1, GNG4, KCNC2, LHX6, TMEM215, HOXB7, SYPL2, HOXB8, HMX2, PCDHGB4, BEAN1, PAX2, DPYSL4, PCDHB16, EVX1, NPFFR1, CCKAR, SIGIRR, VGLL2, ADAP2, FOXH1, FGF17, DLG3, NODAL, SLC17A7, ALX3, DCTN3, IL17RA, MDGA2, SAA4, SLC22A16, RTN4RL2, WNT6, UPB1, ADM2, STMN2, CYP2S1, NPDC1, ATP12A, LHX8, B4GALNT2, TMEM233, SLC16A12, KCNJ4, SNCB, ASIC2, ADARB2, HRK, FA2H, GLB1L2
Column: 41467_2018_5573_MOESM32_ESM.xlsx-Sheet1-Unnamed_2
Caption: We utilized ChromHMM44 to generate 12 chromatin states for all cell types (Supplementary Data **30**)  Supplementary Data 30

Genes (1441): CLDN4, RBPJ, RBMS3, HOXD1, ARPC4-TTLL3, KL, HRK, ENPP2, ADCY1, KAZALD1, GDF3, DCANP1, MTCH1, BTN3A3, MASP1, TMPRSS11A, STX10, BASP1, VWDE, CSRNP3, ARHGAP28, ZPBP, FNTB, LIMK2, TAFA2, RXFP1, REEP6, SCARA5, MEGF6, IRF8, CDK2AP2, GJD2, PREX2, FGF4, VIP, PPP1R17, CDKL4, LCE1C, TMEM92, DACH1, SERTM1, ABCA1, OR1Q1, C1QTNF6, MALRD1, CALHM5, PLEKHH2, PELI2, MYOC, HSPH1, CT47A3, HOXD11, HCN1, CNTN1, NEDD9, PRR20D, TRH, TCERG1L, DEUP1, HSPA1A, JPH4, ACTBL2, CTRB2, NEFL, ZNF155, PRDM14, PRCD, C3, PRR23E, ZCCHC12, MINAR1, NDUFB7, JMJD7-PLA2G4B, ARL9, FAM107A, VEGFD, HTRA3, PCDHA10, HELB, CHRM3, PTCH2, FGF3, KRTAP7-1, CTSS, TUBB4A, TMEM130, RRAS2, IFI16, FMO4, TH, CNFN, ANK3, IL11RA, CT47A6, PON3, NAV3, PEAR1, PFN1, DTX1, LVRN, LMX1A, IFRD1, MME, BAG3, ZNF185, SPTLC3, LRRN4CL, TNMD, VN1R5, HOXD10, GJA10, CRPPA, ARHGAP24, NRP1, BSX, FGF18, FMO2, EBF1, SPATA13, TMEM231, DDB2, ANGPTL1, MGAT4C, FEM1C, GAP43, RASSF9, TBC1D30, DENND6B, FGD5, NEFM, DIPK1C, BICC1, LUZP2, COLEC10, SERPINB4, NOX5, TMEM44, OR2V2, XPNPEP2, NWD2, MCIDAS, GALNTL5, BPIFC, SPINK8, AMPD1, OR2V1, CCDC71L, CLEC3B, NEGR1, PRR20C, FDCSP, KCNJ8, GLYATL3, TSGA13, NHSL1, ARHGEF37, ELOVL7, CIMIP1, GGTA1, GPM6A, PIK3C2G, LUZP4, ZNF726, GSN, ARGFX, PTCRA, BMP4, SAMD12, CACNG4, OLFML1, FBN1, FAM47E, HTR1E, HES1, ACTL7B, VOPP1, MNX1, GAL, FGF9, ICAM3, S1PR2, ADAM22, PRSS36, FZD1, SDSL, GRM8, STMN4, PDE1A, DCLK1, LAMA1, PRND, ADH1B, SEMA3C, PNMA5, AADACL2, IQANK1, ABL2, ADAMTS2, ZNF750, PSG3, BUB1, IL26, KIF17, CHRNA6, CRABP2, SIM1, NRK, NRSN1, PRR20B, ZNF676, THPO, FCAMR, ARL14EPL, FOXB2, TLX3, INHBB, CISH, UBE2T, HAS2, SLC2A7, HTR1D, ZFP57, SPIB, TMEM61, HGF, JCAD, CLVS2, CCNL1, PRR15L, SORT1, LRFN5, DKK2, SLC29A2, PRSS35, OGN, SGCD, AAMDC, RGN, IFNL1, CD34, KERA, ST20-MTHFS, EMX2, MAP1LC3B2, TCEANC, IFNA21, KLK15, HSD3B7, DKK4, LPA, AGMO, LRCH2, RS1, EPOP, ZBTB2, CHRM2, MAP7D2, PI3, RASD1, NUDT6, CNTN4, UNC5D, CYP11A1, OR13C2, KRTAP19-8, ATXN3L, CCK, ATF3, PPP1R42, HS3ST6, NKD2, TAC4, RAX, UBA7, SLCO5A1, CA11, KIR3DL2, HOXA6, OR56B1, CALN1, AMPH, FAR2, SLC26A7, SYT6, TNFSF14, RAB25, DSG1, TCN2, ADRB1, EPGN, CYP2C18, TAFA1, ANOS1, FOXD4L5, OR1D2, PATE1, CYSLTR1, TAF1D, ATP11A, TEK, REN, PPP1R3B, SCHIP1, TEAD2, FAM124B, ANKRD18A, HLF, PNMA3, GAD2, SFRP4, MN1, LRRC4, ADCY8, FSHB, GIMD1, GOLGA6L9, LIPE, SLITRK3, IGFBP6, NOXO1, CNTFR, KDM5D, LDB2, TTC23L, OR5H2, CLIC2, FNDC1, OSBPL1A, NIPSNAP1, MAP3K11, PLCL1, IL1R2, C12orf56, GALNT16, KCNQ2, ACKR2, OR13C9, SHANK3, SLC32A1, FJX1, KDR, EBF2, IL21, CYP2W1, KCNV1, ASB9, LRRN3, MRI1, LRRC74A, ANO3, CSAD, CD2, XG, HIGD1C, KLF10, ZG16, SFRP2, BPHL, SLC22A9, COL6A6, SHOX2, GJB4, FGF5, HSPA2, TSLP, SPTBN4, CBFA2T3, GAS2, AMOT, NTSR1, SLC9A9, IL33, ARHGAP8, TRIM29, KLHDC8A, CLEC4A, EPCIP, KRTAP21-2, RUNDC1, NOS3, TECRL, C8B, OR8B12, HTR3A, PTPRQ, PRICKLE4, GAB3, GIMAP1, MXRA5, THBS2, RGS4, HMGCLL1, HSD11B2, SIRT4, MYCT1, A4GNT, CSRNP1, IDO1, FAM221A, MOV10L1, MFAP4, GATA6, KCNQ3, SH2D1A, GSTM5, LRRC4C, GIMAP8, CPEB4, H2AC6, SYT5, CDC42EP4, KIF1A, RD3, IGF1, FOXG1, ZNF575, DYNLRB2, GRIN2B, ACCS, ABO, EGFL6, RUNX1T1, CT47A11, BCL6B, COL3A1, PRAME, MFAP5, IL20, GSC, VEPH1, SLAMF1, ARHGEF25, PLAGL1, JUN, SPACA4, SLITRK1, BAGE5, FADS3, GAGE12F, CCL11, SHISA3, F10, ADGRL3, TSPAN5, LYPD1, TAS2R38, GPRC6A, SERPINB3, GDF15, INKA1, RNF144A, CDH20, EQTN, MEOX2, TSBP1, MMP28, THY1, LTBP4, CMYA5, ADAMTS10, UNC5CL, SLC12A7, ZNF57, CEACAM20, SLC22A14, ZNF714, HSPB6, WNT9B, TENT5A, HMCN1, DMAC1, ZNHIT1, ANKRD33, PLEKHG7, COL1A1, ZNF366, LRRC45, KRT25, SUFU, CD84, CYP4F22, BBOF1, ARHGAP20, CGAS, CACNB4, XAGE2, TYK2, HSPE1-MOB4, FAM241A, BCORL1, SAXO1, ARHGAP10, NYNRIN, CDH5, OR10H1, HOXC12, ADRA2C, PRR20E, CNBD1, RPRML, CDH9, GRHL3, PRLHR, VAX1, SPATS1, MARCKSL1, MYO3A, PTPRN2, ANGPTL5, CXCL11, GPR25, AK8, MROH9, CXorf66, TP53INP1, KLHDC9, GSDMC, RASAL1, CHCT1, EDN1, SLC19A2, TRIM6, ACSBG2, ARHGAP32, GBA3, MYO1B, CYP1A1, PIK3R1, OR2J3, TRIM6-TRIM34, SPMIP8, F9, AXIN2, FAM110D, OAS1, NECAB2, OR3A3, GIMAP7, ALX4, EPPIN-WFDC6, ELAVL2, CALCRL, LMNTD1, KHDC1L, CNGB3, ESM1, ARHGEF15, CPS1, AGTR1, CLEC2L, FNDC9, ALDH1A2, ADH1C, ADAMTSL4, VGF, NKX2-4, SHISA6, F2RL1, AKAIN1, MFRP, VWF, CRISP2, KRTAP2-1, PTGIR, NR4A3, EBLN1, DDX60L, PPIAL4C, TRPM2, OR2A5, QRFPR, DAAM1, SOSTDC1, PTX4, RSPH14, FMR1NB, CDSN, CUX2, SLC5A4, DIPK1B, ARL4D, ELFN2, ADGRL2, SPHK1, ZFHX4, TUNAR, PRRG3, PLPPR5, OPRM1, WT1, HIC2, TMEM151B, WFDC11, ANAPC15, GAST, NXF3, FCGRT, NUDT1, GFRAL, SOX4, TMEFF1, NPY2R, EMILIN2, MC2R, GLCE, TNFRSF14, CCDC27, PRR30, ZFHX3, HTR2C, ROR1, NHSL2, ZMYND15, AADAC, CYP26A1, AGXT2, PRAMEF11, RPGRIP1L, SLC16A9, ARSD, OR52N4, OR4F17, RFPL1, MYRIP, MEIS3, RFX6, ASTN1, TLL2, SYCN, ZBTB21, GSTA5, CCDC177, SPHKAP, AGXT, CLRN1, AJAP1, SYNPR, SKOR2, PPIAL4A, PLPPR4, FAM107B, GPR101, PNLIP, YPEL3, ARL4C, NHLH2, LMO3, HIP1, GDNF, GRIN2D, GIMAP6, SV2C, C20orf141, APOA4, OR51B5, KLHL31, GPR137C, C1QB, CT47A8, GLUD2, TRIM43B, TSPAN8, WFIKKN2, JUNB, CT47A9, RAMP2, TRIML1, REDIC1, SYT16, GABRA3, OR6B1, PTCHD1, ABCA6, PPFIBP2, MKX, MRPL18, GIMAP1-GIMAP5, WBP1, SLC16A14, C9, FOS, PLET1, NOX3, BTN3A1, CT47A4, RGS20, TRANK1, ANKRD34B, NYX, HNF4G, ZNF462, SEM1, GLB1L, CLEC14A, RIPPLY2, KLF11, FOLR2, ITPR1, SHC2, GPIHBP1, NR4A1, TECTB, LRRTM3, CH25H, ISL1, PLG, FRRS1L, RBFOX3, PARP8, GGACT, RGL1, ASPN, CHRDL1, ADA, FCRL4, CCDC30, NTNG1, RALA, PRRG2, ACE, CCDC179, DUSP16, SCN2B, SLC2A13, KCNU1, CBLN4, CCDC85A, CGB5, LRRK2, HOXA3, HSPD1, LZTS2, TUBA4B, NEFH, GPC5, KIAA0040, CD207, SLC1A3, OTX1, GABRA5, C21orf140, TNFRSF8, TENM2, LKAAEAR1, EIF4A3, ASXL3, PPP1R3G, LRRN2, NPFFR2, CNGA2, GADD45B, CT55, PLEKHG4B, FRK, PALM2AKAP2, CDH10, NPS, FAM13C, CNGA4, CD248, SYNGR4, GIMAP4, AKAP12, UBTFL1, OR13D1, NAPSA, CDNF, S1PR3, ARL5B, CNNM4, GPR78, IL18R1, GLIPR1L2, ZIC3, DPYSL3, POSTN, CNTNAP4, CT47A10, STK33, RAB6D, TMEM210, RPRM, CDH8, IER5L, SLC26A5, CD5L, MAGEA2B, PDGFRL, SCN2A, CT47A12, TSHZ2, DCN, CALCB, KBTBD12, NMB, HOXC13, ZNF541, TSPEAR, ADH1A, ARHGEF3, ENTPD2, ZBED1, CPLX4, HECW2, AGT, PCK1, RFPL4A, ELFN1, GADD45G, BAGE4, FRMD7, ZC2HC1B, PDE7A, ANP32D, ASIC2, WIF1, SPAAR, PAQR3, DRC1, DHX58, MEX3B, ADGRL4, DBI, EVA1C, OTOR, CPN1, KRTAP9-4, GNAL, ADGRF5, RNASE12, RIMBP3, CLEC1A, MAGEB17, PAMR1, KCTD1, FATE1, OR11H6, RGS16, IL2, RHOU, LGR5, LILRB4, FRMD1, TMPRSS11E, DCUN1D3, ZNF439, PRAG1, KCNN2, TEKTIP1, PLIN1, CT47A2, RGS14, PPP1R15A, GLIS2, UBB, TIE1, GPR85, TWIST2, EPHA4, SLC34A1, MTNR1A, SST, CACNA2D1, DRC7, RCOR2, SLC22A24, KHDRBS2, ST8SIA2, MMP2, RASSF6, FOXI3, GALNT17, NFKB1, OPN4, SLCO2A1, CD24, LRRC57, NABP1, NEK5, UBL4B, SLC12A1, CYP2S1, EML4, SRGAP3, SNAP91, PCDH18, ST7, GATA4, CXCL14, HIC1, MRPL23, OSGIN2, CD1A, COL5A1, ANKS4B, GUCA2B, SOCS1, MYLIP, LMCD1, GRIN2A, STARD5, ITPKB, KRT20, CNTN3, PLPP4, BHLHE22, RBP7, ANKRD55, PECAM1, AICDA, TNFAIP6, NPR1, BDNF, IL9, KLK12, MBD3L3, CBLB, CD300LG, ACP6, TSPAN19, ANTXR2, EPHA3, DNAJB1, OR4F5, AQP4, FBXO24, EPS8L3, TAF4B, ADAMTS1, GATA3, MAFF, LINGO2, EPHX3, PDGFRB, PRSS12, SLC25A48, SOX6, LOX, SLC22A3, RND3, PRDM8, CIDEB, PRMT9, DCLK3, IL34, ROGDI, CFAP46, PLBD1, FAM193B, HSPA1B, VCX3A, SSTR3, C19orf84, DCHS2, NLGN1, CYP39A1, C2CD4C, CLCA2, GNPNAT1, SOCS3, OR2C3, MYC, ZNF331, RNF152, CSF1, NDUFB11, SLC6A2, ZFP36, TPO, PPFIA2, CASP14, UGT2B11, TMPRSS11F, CRYGN, RIMKLB, OR1L8, AGTR2, SOWAHB, TMPRSS15, ID3, TSSK2, SATB1, PTGER4, C12orf60, TNFSF4, TMTC2, HTR7, UTRN, MAP1B, CD7, JPH3, FNBP1L, ATP2A3, FAM78A, SLC5A1, ZIC2, CTNNA2, ANXA9, ADGRG4, CPED1, SLC22A10, EDN2, PCDHA7, SERPING1, GSX2, GPRC5D, EPHA7, DEFB135, ARHGEF4, GATA2, DCAF12L2, INSYN1, OR2K2, OR10Z1, SOAT2, ANKRD31, SLC10A6, SYDE2, IFNG, CYP2A6, IFNK, RSPO2, SLC15A5, CPB1, SPEM2, SLC16A12, ATP9A, PLEKHG1, ACTRT3, CRABP1, AMIGO2, FGF19, FSHR, SSC5D, NCEH1, BTG4, NTRK2, EPHB3, DDIAS, BEND5, SPON2, FGF2, SORCS3, GABRG3, UTS2, PNMA6A, SLIT2, CARF, SATL1, GDF1, DBH, KRT17, CYYR1, FNDC10, KLHL4, NDUFA2, KCNMB2, PROM1, ALDH1A3, EXT1, OLFML3, RUFY4, LCAT, SLC30A10, SPATA25, SCGB1D1, CD19, HTR3B, GPRC5B, NPHS2, MAGEC1, NEUROD1, FAM9B, PPEF2, OR2A25, PCDH11Y, TEX26, INSYN2A, POU2AF3, PRRG4, OPRK1, GREB1L, C1orf54, SSPN, WWOX, SERPINB5, NDUFS7, ART5, ST3GAL4, SPATA3, RADIL, SMAD1, CTSC, BANF2, PARD3, LRTM2, VSTM4, TMEM132C, CT47A5, HSP90AA1, ADAMTS5, LONRF1, NEUROG2, OR6X1, CFAP299, FMC1-LUC7L2, CASQ1, CYTH3, HLX, CMBL, SLC35G3, DPP4, KCNA1, OPN1MW2, CKMT1A, DHRS9, ZP2, SYNDIG1L, PTF1A, GABRB2, ENPP7, CETN1, FANCG, IL17C, SLC4A10, C6orf132, SOWAHD, ZNF182, ATP6V1E2, SCRT1, ZP4, TMEM59L, SDK1, NOCT, GCG, STMND1, DIRAS3, SORCS2, CASTOR2, PTPRD, BLOC1S1, PCDH8, MGAT5B, DNAJC12, LATS2, HSPA1L, ANKRD37, WNT2, KRT3, ETNPPL, WDFY4, CACHD1, CEBPA, ZBTB32, TGM5, CNTNAP3, AMELX, CIMIP7, TM4SF18, AGBL4, NTS, INPPL1, NAA38, CLEC10A, RASSF2, PRL, IKZF4, FGF1, FGF7, FAM131C, ENTHD1, DHRS2, SLFN11, SPMAP1, MISP, TGM7, FLT3LG, TMEM238L, OR6V1, GFY, ASB18, BDKRB1, NPY1R, DACT2, GRID1, PSORS1C1, GRM5, DRC2, ACP7, CDH18, MDGA1, RTP4, KCNA5, XCL2, KCNK12, UPP2, FCRL6, TNFSF12, SLC9A2, PSMB8, MYH10, PDYN, PRAMEF4, DCAF4L2, ZNF223, PATE4, MAPK13, CD82, GSTM1, APBA1, IPMK, SEL1L3, SH3GL3, PGBDF, PI16, GPR149, TBX20, CAVIN1, TRIM22, ZFR2, ABCA9, GLI2, PSORS1C2, CDH23, FSTL1, SLITRK6, TES, WDR93, KRT222, NALCN, ABCG2, ZMAT4, FGF8, ANTXR1, TTYH3, THEMIS, AKR1C8, CLEC17A, ENPEP, TMEM114, TENM1, SLC27A3, ASAH2, ADGRD1, EOLA2, CCDC106, MMP27, SCML4, CT47A1, RBMXL3, DUSP1, MMP23B, DIPK2B, DNAJC5G, FASLG, P2RY14, RTL3, C6orf136, MMEL1, DMGDH, CXCL10, CPQ, SVEP1, ZFAND2A, FBLN2, P2RY10, PSG2, CASP10, CXCR5, SPO11, WNT2B, MEDAG, CASP1, TBX3, CD93, ELOVL2, TRIL, MITF, TBX2, SULF1, EPHA10, PRR20A, ZNF804A, CBLN3, TMEM35A, ZIC5, PDXP, XIRP1, GLT1D1, INPP5K, NEIL1, RPEL1, SLC8A1, ACVR1B, FRAT1, PHYHIPL, PRSS16, SLC37A1, FRAS1, GSTM2, MEOX1, HSPA12B, NID1, GASK1A, TEX28, GLCCI1, TUB, CLCA1, SPAG17, SAP30, TTC12, CCDC102B, NTN3, GPAT2, NEUROG1, NMNAT2, COL13A1, CCNJ, CREB3L1, DPP6, ZNF503, BMP15, APOC4, FAM170A, FAM149A, PCDH9, NBPF15, NPTX1, RDH10, NKRF, RHOB, GALNTL6, NKAIN1, CXCL12, C2CD2, FAM171B, LAMA4, MCEE, SELENBP1, IL1RAPL2, CNTN6, SORL1, GDF10, ZNF710, STAC, KIAA1549L, TACR1, PODXL2, CYP4F12, SLC13A3, FLRT3, PTH2R, PRDM1, RIMS2, PIEZO2, TMEM100, NNAT, COL1A2, NALF2, REL, TWIST1, ADGRF4, PVALB, PCDH19, COX5B, MAB21L4, IER5, GIMAP5, CMTM3, NCR3, HOPX, HSPA6, FAM90A10, GOT1L1, ERC2, IDO2, MB21D2, CALHM1, PTCHD4, ZNF436, LONRF3, ZSCAN23, ADAMTS12, NLRP7, CALR, FLT4, SCARF1, PNLIPRP3, GPR62, BACH2, HPSE, TKTL2, WNT8A, PRPH, NR5A2, KRT38, HINT2, SLC9A4, ABL1, TGM1, ZNF679, TNFSF10, EPB41L3, MID1, ABHD14A, GREM2, PAK1, PANX1, LRRC4B, PALM, TSSK1B, GRM1, ZNF624, PDZRN4, ZNF728, PROCR, H4C1, TNFAIP3, OXGR1, ARL5C, KIAA1217, ZNF14, GPR6, SACK1C, ADAM11, FBXL14, ISLR2, TRIM64, JCHAIN, LHX8, SLFN12L, PTCD1, KCTD12, ISOC1, TCEAL7, OSR1, FST, OR8G5, HDAC7, KRT24, RORB
Column: 41467_2018_5573_MOESM4_ESM.xlsx-DAVID_input-Supplementary_Data_2_Gene_modules_defined_by_WGCNA_performed_on_fetal_17_WPC_tissues
Caption: genes uniquely enriched in each cell type, we utilized Weighted Gene Co-Expression Network Analysis (WGCNA)**2**  Supplementary Data 2

Genes (1236): BLNK, DMTN, MCHR1, PTGFRN, CD177, TF, ACKR3, CD38, LMO2, COLGALT2, CNTF, RAB3B, RHBDL2, CD79A, ARRB2, CA12, C4BPB, RFTN1, CHST7, MCEMP1, IP6K2, TMC5, PRR4, SERPINI2, MPO, EXD3, NFIA, HOOK1, DEFA3, PLA2G4F, TP53AIP1, ENTREP1, ERAS, TRA2A, SYK, DENND1C, GFI1, KLC4, TPGS2, LOXL4, CXCL8, MTSS1, PRKG2, PIGR, SAMSN1, ALDH3B1, OXCT2, SP6, CCDC3, ZNF239, CLEC1B, PADI2, TK2, MS4A7, SLPI, ASPDH, ITK, TDRD9, SMOX, FPR2, PRKX, MYH6, CLEC5A, SMIM45, GATA5, SDCBP2, DDIT4L, MBOAT1, FOSB, RNF103-CHMP3, TCAF2, CSF1R, CD4, TMEM91, HLA-DRB4, AIF1, CLTCL1, AOC3, GBE1, TMEM45A, DPH1, PIK3R5, CD69, CSDC2, MOSPD3, NSUN6, MSRB2, ADAM8, SMPD3, SERPINH1, CD48, SERPINB10, ARSI, NSMCE1, ZNF296, FBXL15, PLD1, SMIM3, CHN1, IFT140, HPCAL1, SNAI3, OSCAR, SPDEF, MATK, IHH, MSH4, CYP3A43, LILRA3, GZMK, TET1, C5AR2, CFAP45, PTPN7, ASPHD1, SLC2A1, TRIM25, TARP, TRADD, PAGE4, SERPINA11, ASIP, A2M, DNAAF3, SOX17, NXPH3, XKR9, SELL, ILK, WDR86, OLR1, PABPC5, LRRC28, TMEM63C, RHBDF2, PTH1R, PRXL2A, TRIM17, UPK2, ANKDD1B, SIGLEC5, CACNA1A, MMP13, SLC11A1, FOXD4L3, TPRX1, TMEM256, OR2T8, MS4A3, TAX1BP3, INSRR, CCL1, CREB5, PLAC8, SLC28A3, NRG3, ZNF628, FUT1, MT1A, NLGN4X, NEIL2, DMRT3, RANBP1, CALB2, SPECC1, PKLR, IFNAR2, RBBP6, DLX5, TNFSF11, PRTFDC1, CHST15, LSM4, FRG2B, RDH13, KAT2A, PADI4, PER2, TMEM120B, CYSTM1, MUC5B, PRKD2, AIFM3, THBD, LRG1, CLEC12B, FOXI1, IRGM, DTX2, ADD2, FKBP1B, CCL22, ZNF441, LCP2, GCC1, KLF1, TAGAP, STC1, CDH2, GPR179, IL36G, CLIC3, CA2, H2AC8, HLA-DRB1, LZTS3, UROS, PFKM, PGBD4, PORCN, TTLL1, NAT1, SFTPA2, ANKEF1, URGCP-MRPS24, SF3A2, ITGA4, ANO8, FBXO41, SOST, CATSPER1, SUSD3, CEBPE, DAPK2, PTP4A3, AFAP1, UBTF, ORM1, BAIAP3, TCP10L, NSG2, GALNT3, ENO2, ANGPTL7, CSF2, SYCE3, CLEC4E, ST6GALNAC1, TACSTD2, SPINK1, EPOR, PYCARD, ZDHHC12, ARSG, CFAP68, IL1RN, RNF182, PABIR3, PLCL2, IL24, FGB, CCDC87, SAA2, CLEC9A, CBLN2, ZC3H12D, G2E3, CD28, PPY, LRTOMT, TTC21A, CLCA4, TSSK6, ITGAD, VAV1, PKNOX1, SERPINA1, MPST, SLC36A2, LCN2, ZNF287, GPR84, EIF1AD, S100A8, SCGB2A1, C2, TEKT2, SDR16C5, ANO5, CLEC11A, SLAMF8, PSIP1, C16orf54, ITPRID2, AMPD3, TFPI, PMPCA, KLRC4, CRHBP, ELF3, IL2RA, IGF1R, SFTPC, KCNH2, IVL, MGLL, OSM, MNMIP1, ABRACL, CEP57L1, BCL2, SYT12, SH3BP2, TIGD4, HBA1, KLHL38, TNFRSF9, CHN2, TMEM171, TFIP11, IL7, NFIB, SERPINA12, LYL1, QPCT, PTGES, CARHSP1, MAP3K13, HBQ1, ZNF878, OLIG1, HDAC6, SPN, SBK1, CA1, CCL14, KLHDC10, CNN3, FSCN1, ORM2, AOC2, DYRK2, ABCB1, DEFA4, TLR4, CAMP, CCNDBP1, TMEM254, SPIN4, AANAT, IGSF9B, PIGV, PAK3, BORCS6, ITGAL, RNASE3, TESC, TLR1, HNF1B, SYNGR1, C10orf71, RAB26, SCO2, ITGB2, FOXL1, PLEK2, SLC4A1, FCER1G, CBY3, RTBDN, LHX1, RTL5, ALOX5AP, ZNF395, XKRX, PDZD7, PHEX, ULK2, TLR5, SBSN, FOXN2, RAB27B, IL6, IMPA2, NPHS1, STK39, PNPLA6, MMP8, MILR1, TEC, LTF, RGPD6, H2AC4, RBM20, CMA1, FAM86B2, GIGYF1, HBA2, C11orf52, CARMIL2, LST1, HEMGN, ZNF79, LPAR3, SLC6A12, VSIG4, CCDC159, GPD1, CYBA, ARMC9, VNN2, PHLDA2, WRAP53, WNT1, NFE2, IL2RG, AIM2, OMD, RNASE2, KRTAP19-7, SLC16A2, LYPD3, TFEC, ST8SIA6, MST1, BCL3, OLAH, CYP8B1, RANBP17, RAB33B, SASH3, HNRNPA0, NOG, HEXIM2, MYOCD, ZNF891, ZNF554, ING2, LRIG1, F7, TMEM86A, NFKBID, ADAMDEC1, CHGA, PNOC, C1orf162, TMEM143, RGS18, FAM131B, CEACAM6, ALPL, VHLL, GNAT3, TSPAN13, HARBI1, SCUBE1, PAEP, KLRC1, EIF3F, ADAMTS18, FAM50B, ENTPD3, RBPMS, ETHE1, KDM4D, NACA2, GARIN2, TRABD2A, CD33, KISS1, TIMD4, CTSW, RANBP3L, RHCG, DNAAF1, RBPJL, ERLIN2, LAIR1, STON1, SP7, FAM186A, IL17B, HADH, SYNGR2, PRKAR2B, MUC13, FCGR3B, PPARA, KLK2, CASKIN1, ZNF669, LRRC75B, SACK1A, OPN3, TCL1A, PIK3AP1, PIK3CD, TCN1, CLDN7, EFNA3, D2HGDH, MAB21L3, GPR183, PRDM9, SLC2A14, NCR1, IL40, PIM2, GCNT2, ADARB2, MNDA, SCN11A, NFYA, A2ML1, H3-4, FAM117A, SLC16A3, CLEC12A, TFDP3, FUOM, COL10A1, LRRC1, GNGT2, H3C10, TTC29, SLAMF9, C14orf180, LIMD2, HBM, DNAI1, SKAP2, NKX6-3, PSTK, BCO2, WDHD1, POLD1, ABLIM2, AMY2B, PANX3, C14orf39, PTPN5, TNF, EBI3, ODAPH, DPH5, GRB7, DOK2, TBC1D16, SERINC5, PTAFR, SLC6A19, UBE2D1, ATG101, VSTM1, COX10, ZC3H6, FCN1, CGA, TEX46, TMEM219, ANKRD22, PRSS21, CDKN3, SALL2, OASL, PPARG, CCL4, SLC7A2, APOC1, ZNF682, TMUB1, HLA-DRA, FETUB, BIK, STAT4, TAP1, SIGLEC14, LOC391322, RUNX2, PPP1R37, MINDY3, ADPRH, CSF2RA, GPR132, CBX4, SDC3, PHLDA3, CD36, LCP1, IRX5, ILDR1, NUTM2G, CCL19, HIGD2B, APBA3, SEC14L3, OSGEPL1, MEF2C, ECSCR, RAPGEF4, KEL, IFNA5, SAMD13, PUS10, PRSS57, IL7R, H2BW1, MYB, QTGAL, MICAL2, TREM1, WNT10B, ARMCX5-GPRASP2, GOLGA6L4, ICOSLG, CSTA, PTPN20, SLURP1, CTNNB1, CRYL1, TNFSF8, TERT, LYZ, EMP2, NBPF6, GFI1B, GNB3, RAB37, HSFY2, NPL, SCRT2, NBPF4, HPCA, INSIG2, CCS, LAPTM5, CFAP184, SINHCAF, SLA, CITED4, DNMT3A, CCDC62, CAMKMT, IRX6, SLC4A4, LAMC3, LY6K, CYB5D1, C19orf73, NLRP12, EHMT1, PLEKHH1, STXBP2, TMEM132A, CCL3L3, SERPINA6, FAM156B, TASL, HAMP, GPR75-ASB3, CLC, SYN3, TCF3, SLC13A5, DEFA1B, DAZL, TMEM70, PLEK, MT1X, NANOS3, DZIP1L, DONSON, CYP4F3, ZNF579, ATP2B2, OR2B11, PEX13, ATP6V0D2, ERICH5, SLC75A1, SLC27A2, SLC43A2, ISG15, RHOBTB1, SLC2A5, GAPDHS, IGFL2, MTFP1, H1-10, AGAP9, CEACAM4, LRRC8B, IFT81, STAB1, IAH1, NATD1, ABCB4, ANK1, CCDC69, KRTAP13-2, SP5, NUTM2A, SERPINB1, CDA, SPI1, FANK1, SEMA4B, PINLYP, TMEM156, SLC16A6, HSPA12A, DYDC2, CLEC4D, RASGRF2, CPLANE2, LRP5, GPR141, GAB1, SLC8A3, SACK1H, ZNF768, PRAM1, CALM3, TSPAN32, SMYD4, INPP5D, CREG2, HLA-DRB5, CD300LF, LIPN, TRIM63, GSS, RTL10, HBG1, RASD2, C11orf96, CMTM8, RTN4RL2, ANGPTL4, RNPC3, KYNU, TMEM88, CCM2L, BCLAF1, WAS, P4HA2, SH3RF1, C20orf144, SUCLG2, ETS1, VAV3, ZNF614, DBF4, PSTPIP2, CRACR2A, C5AR1, ETV4, MGP, DUSP5, RNF128, SPIRE2, WDR72, ARNT2, CCDC167, FGFBP2, DDHD2, HSD17B2, MYRF, NLRC3, IRX3, CR1, GYS1, PRSS50, B3GALT4, PIK3IP1, KCNG2, MED26, TNFRSF10C, RARB, ASTL, GRIN3A, GDPD2, ITGAX, IGF2BP3, PACRG, MROH7, KLRC2, TMEM37, IRF6, CDYL2, AUNIP, LCT, MT3, ZNF581, CA14, RHOXF1, SUV39H2, LSR, SULT1B1, RELT, CPM, STK32C, KIRREL2, IL23A, PLXND1, NBPF11, NCF4, LILRA5, TLCD5, ISL2, PLD4, CFAP73, TIFAB, PFKFB4, MDH1B, MYOM2, ARHGDIB, H2AC25, IL25, SSUH2, SLC10A2, LILRB3, PF4, ZNF630, CCL5, HCK, SQOR, FOXRED1, GNA15, SYNJ2BP-COX16, CSF2RB, CYTIP, FFAR2, PPM1M, DCDC2, H1-0, KRTAP13-1, MRPS14, FMNL1, GCNT1, MMD, NFAM1, ALS2CL, DPEP2, CES1, WBP2NL, PRPF40B, PGLYRP1, CCL3L1, OR52M1, ELANE, ENTREP2, FAM180B, ZCWPW2, IL3RA, DOCK2, ARG1, HCAR2, JAM3, APOLD1, SLC15A2, C17orf75, TRIM26, CARD16, NDRG1, GAL3ST2, CCDC28B, SRSF12, LPO, SRGAP2B, IKZF1, ALAS2, SPICE1, COXFA4L3, PPP4R4, GYPA, MLF1, MAGED4B, MS4A14, PPP1R15B, WHRN, SNX20, NCKIPSD, HBB, TDP1, CSF3R, PRR9, RALGPS1, PALS1, TMEM234, BTNL8, DCDC1, MUC16, RETN, HLA-F, NEDD8-MDP1, GDF11, PXMP4, AZU1, CCDC68, SAA1, C1orf198, RGS1, GCH1, THEMIS2, OCSTAMP, ZNF497, CRISP3, CCBE1, MAP2K5, BPIFB2, CEP112, ARRDC1, CCR7, SLC8B1, SLC38A3, PCP2, RASSF7, BMF, MASTL, DCDC2B, MORC4, DHRS3, SIX4, EPB42, KLF5, HIBCH, IL4I1, C3AR1, TBC1D3C, LHFPL5, NME8, AHRR, RCAN2, ARHGEF17, HLA-DQA1, TNS1, GJB6, HOATZ, EAF2, EFNB2, MMP9, NRAP, ACE2, OR2T33, F13A1, SPOCD1, BGLAP, SMIM24, FCGR2A, SLC29A3, RABL2A, ARMC12, DEFA1, FBXO11, LSMEM2, SPATA22, PAK4, PMS1, SIMC1, DUOXA1, HCST, PREP, DAO, CAMK2A, HCAR3, LYPD2, RASGRP2, IBSP, SPP1, INS-IGF2, ADGRG3, MIB2, MT1HL1, PHOSPHO1, ARID3A, PTGDR, BST2, XK, PIP5K1A, LTC4S, GCNT3, NINJ1, IFITM5, A4GALT, FCAR, SERTAD1, CLEC3A, CCDC61, CD53, PIK3CG, UBASH3A, EFCAB3, IL10RA, CD14, CARMIL3, LBP, HS3ST3B1, FKBPL, ACP5, FPR3, C2orf81, DLX6, ADCK1, PTPRC, IER3, VPREB1, PLEKHS1, PTK2B, DARS2, FBXO32, CD300A, ALOX5, ADORA2A, ZNF92, ATG4D, EIF3L, MAP3K4, MEFV, CPT1B, TXNRD3, RSPO1, NACC1, PIM1, ZNF529, GPR35, DAGLB, MAP6, KRT13, KCNK6, OLFM4, CPAMD8, SERHL2, NCF1, SLC18A1, HBD, PTGR3, TMT1A, STKLD1, HP, OTUD7A, WDR49, BMP8B, GRAMD2B, JDP2, SRGN, SDC4, ATP8B4, SERTAD3, CYBB, PLIN2, SPTA1, DISP3, LILRA2, CTSE, ACSL1, CEACAM8, FOXR1, ENPP5, GYPB, CACNB1, ICAM5, CD86, SERPINA9, TTC34, COL22A1, OR6N2, TNFRSF1B, S100A12, APOBEC3A, UBD, PLA2G5, RPS6KA2, S100A9, TNIP1, ABHD1, RPTN, LPL, GATA1, VCPKMT, PDE6H, RIPK3, CCDC88B, EPC1, UBE2NL, FAM178B, PRTN3, MT2A, CES4A, MFSD2A, FPR1, ADNP, GABRB1, DCAKD, NFIX, RAB20, TAC3, TMEM240, MORF4L2, KLHL36, BNIP5, ZKSCAN4, HILPDA, IL1B, TMCO6, SCN4B, ZNF827, ROPN1L, CHST13, RBM47, SELE, CCL4L1, CA4, TMPRSS4, DAPL1, SERPINB2, FBLIM1, LMBR1L, UVSSA, FGR, RUBCNL, PRKCB, TNFSF13, WNT5A, PAX5, LDHAL6A, GPR65, GMFG, CDKN2A, HAVCR1, CNKSR1, C1QTNF1, ZNF273, HK3, TEDDM1, FAM177B, CACNA1F, P2RY13, AHSP, DHRS11, TIMP3, SIRPB2, B3GNT5, MEPE, H2BC11, EHD1, ICAM1, TRIM58, CD1D, CIMAP1B, ERRFI1, DNAAF9, IGFN1, ISY1-RAB43, CCDC191, CCDC171, SERTAD2, OR4D2, GPSM3, PIP5K1B, PHYHIP, PLEKHA7, IL2RB, CRYGS, CATIP, CCR10, SYNE1, STEAP4, NOS1AP, TUBAL3, NKG7, C11orf86, LRRC71, CEMIP, THAP2, TYROBP, NRN1, TFF2, CHIT1, CXCL5, FERD3L, DYSF, SCGB3A1, AMBN, ALAS1, CCL4L2, TIA1, VNN1, ACOXL, CLEC7A, UPK3B, TMEM108, VCAM1, ALG6, RUNX3, HLA-DMA, C1QC, MTRFR, PFKL, TESPA1, ZNF524, SATB2, RNASE7, XKR6, HBG2, PAQR5, ZNF30, SULT1A4, USP43, CD80, GNAO1, CDC14A, CCL3, SLC22A5, POLN, CAPSL, RASAL3, BPIFB1, BMP8A, BEST1, SNTA1, TRIM39-RPP21, TMEM145, RHAG, EPHA1, ADCK5, TMEM79, LOC728392, SPRED3, KLK11, TST, DMP1, PRM3, CCDC121, IMPACT, EPX, KLK4, PDE11A, KCNE3, TAS1R3, GAN, MRGPRX3, MMP12, CERS3, BLVRB, FAM133A
Column: 41467_2018_5573_MOESM4_ESM.xlsx-DAVID_input-Unnamed_1
Caption: genes uniquely enriched in each cell type, we utilized Weighted Gene Co-Expression Network Analysis (WGCNA)**2**  Supplementary Data 2

Paper: PMC6128860 (part 3 of 7)
